Paper: PMC8384914
Source: Rummagene, which extracts columns of genes from supplementary tables. Genes are given as human symbols even where the study used another organism, and not in the table's order.

Column: mmc6.xlsx-Sheet0-yourlist_M20210115216DA2B77BFBD2E6699CA9B6D1C41EB20C8D54M
Caption: a detached cluster that were not connected to any functional edge (Figure 3B and **Data S4**)  Data S4. TL proteins for panther analysis, related to Figure 3
Genes (537): HERC4 SUMO3 SCFD1 DNER BET1 PGM5 LDB3 HNRNPF MYADM NPLOC4 GSTZ1 AUH COX7A2 TAGLN2 COQ9 UQCRC1 COPE HIBCH TCP1 ACSL1 MYH6 IST1 LYPLA1 ETFA NDUFS3 AP1M1 NIPSNAP3A LAMB2 BANF1 PSMB3 RAB18 HADH NDUFB10 H1-10 TFRC NDUFS1 EEF2 GALK1 CYGB CALU ACOT7 FKBP2 SNRNP200 LPP ACOT9 SLC39A7 PPID SEC24A UFC1 SPTAN1 ADSS1 UQCRQ FADD ARL8A PSMD13 CANX DIRAS2 RIDA ACSL4 RABGAP1L SOD1 UNC45B FIS1 HNRNPH2 SPTBN1 TMOD1 STAT3 EFHD2 ESYT1 NDUFA5 LMAN1 SERPINH1 ILF2 UTRN CDC42 PYURF PPP2R2A CLASP1 PRKAB2 PGRMC2 GRB2 DYSF MOB1A PRDX5 CYB5R3 CLINT1 ATP1B1 PTRH2 PPIH FABP5 CFL1 TMEM109 WARS2 ETFDH DNM1L PRDX1 CLTCL1 GNAI2 MICOS13 DDX1 ACADSB PON3 ETF1 GYS1 HSD17B10 RAD23B ITGA7 SYNJ2BP PRMT1 PYGM RPL7 ABCE1 PDCD5 NDUFB9 PDK1 ENO2 B3GLCT TGFBI GCDH ABHD11 NDUFA12 FHL1 CKMT2 ABCB8 APOBEC2 HNRNPD ATP5F1B SH3GL1 NDUFB6 ANXA11 RPN1 PDK2 ATOX1 RAB2A ECPAS NT5DC2 NCAM1 RO60 NDUFA10 VDAC2 SLC25A3 APOOL NME2 NDUFV2 COX7A2L RAB14 NDUFAB1 KIF5B KRT19 GNA13 CUL2 SCAMP1 CPT2 ATP5PD MAPKAPK2 HSPB7 PSMB4 TOMM70 MYO1C APOA1 ECHS1 SRL NAPG RAB39A UPF1 COXFA4 NDUFA13 NPPA CNBP MRPL58 DSTN TXNDC9 UQCRC2 SLMAP CARM1 CYFIP1 EEF1G ACTR3 RPL22 GATB EPS15L1 CCT4 HK1 PGM1 WNK2 FAM162A AGL ARPC5L AIFM1 NDUFS7 RPL38 ATP5F1E HNMT MCTS1 FABP4 PHYH MAP2K1 PYGB CRK RPTOR UBQLN2 HHATL ITGB1 ANPEP CAPNS1 ACO1 D2HGDH SEC23A GFM2 PSMA4 NDUFB5 MCU EWSR1 RAB7A ETFB CYC1 LMAN2 PRRC1 CAND1 ARF1 GNAQ GYG1 RSU1 CPT1B ACOT13 NDUFA6 CTNNA3 PSMD1 XPO1 GSTP1 MLEC RARS1 ACSS3 MRPL4 NDUFA8 KIF13A TUFM ATP2A2 ACTR10 KTN1 UBE2V2 ACTB SLC2A4 MTCH1 PPP6C HSD17B4 KCNJ5 PSMF1 TSLIG3A MYOF PHB1 APOH ARHGAP1 AP2A2 RPL32 BCAP31 PREB TPP1 TMED10 TMEM161A TLN2 CHCHD3 DNAJC10 ARL3 CSTB SAR1B ANXA6 GCAT PPP3CA NRBP1 AP1B1 POPDC2 CAV1 GSTM1 RTRAF SNRNP70 TSFM FERMT2 SUCLA2 LETM1 RPS9 VNN1 ATP5F1A EMC1 CKAP4 TAGLN ACOX2 FLOT2 RRAS RAB1B PLAA LZIC CLPB UQCRFS1 COL6A2 ANXA7 GPD1L FGG EIF4G1 FGA PPP2R5C ACBD3 SCRN3 MACROD1 ILK POLDIP2 ANXA2 NAGK CAB39 RPS13 VDAC3 CASQ2 MTHFD1 ATP1B3 OPA3 HYOU1 POR VAPA PYGL CSRP1 MAPK1 HIP1 LNPEP RAB1A NDUFS6 MAOB RPL18 UBAP2 AK2 CYB5A ABHD10 NDUFS2 GSTM3 VLDLR DYNC1LI1 EMD PARVA PITPNA BDH1 NNT PICALM FGB PSMD8 CPNE3 ACSS1 GNB2 CCT3 RPLP2 HPRT1 TMED4 PRDX2 GNAO1 RAC1 RPL23 PRDX6 EHD2 ARSA TIMM44 ACADS GPX3 LSM8 ALDH18A1 LAMTOR3 COPB1 GUK1 COX4I1 FBN1 CFL2 ATP5F1D PPME1 GLS MAPK14 COL6A3 RPL3 IMMT STXBP3 RPN2 DYNC1H1 PARVB MGST3 EEA1 LIPE DLAT RTN4IP1 MACF1 RYR2 BAG6 TFG DAZAP1 PRPS1 PDCD6 SLC25A4 PDIA5 PLG STAT1 STX7 RAB31 ATP6V0A1 SDHB PSMA8 PBXIP1 AK3 EHD1 PAM VWA8 EHD4 PSMD11 NDUFS5 DDOST PSMB1 TRIM47 LAMP1 ASAH1 EIF4G2 DYNLL2 SGCE FUS DDAH1 TRAP1 ARCN1 PAFAH1B1 ALCAM NDUFB11 TPT1 LARS2 COLGALT1 CPN2 SNAP23 CRAT MYL12B FUNDC2 MTCH2 JPH2 OPA1 NUBPL EML2 SLC25A11 ATP5MK S100A1 MYH14 EFTUD2 PLOD1 POPDC1 NT5E CAMK1D CNN3 MYH10 APMAP VAPB HSD17B12 CHMP4B PSMC1 ACSF3 MPC2 ACAD10 SUCLG2 AGPAT3 DYNLRB1 F13A1 BPHL AFG3L2 ARL6IP5 SEC31A SNX12 SMYD1 ABCC1 COL14A1 NAPA PSMD3 NDUFS8 PSMA3 SCCPDH TIMM50 PSMD12 SOD2 COX6C AHSA1 CCT2 PTGES2 EPHX1 SCPEP1 SLC25A12 DNM2 GOT2 ATP5PB SLC25A5 GSTO1 CRKL SLC20A2 PUF60 NDUFA9 SRPRB MRRF NDUFB4 IDH2 SURF4 PRPSAP1 LNPK PDPR MRPS31 IARS1 PTGIS NDUFV1 FLOT1 BCL2L13 LRRC59 PCYOX1 SORD ART3 DMD CPOX AMPD3 RAB6A AK1 ITGB5 MT-CO2 COX5B NDUFB3 CAPN1 RAB10 SLC12A7 PHB2 PSMB5 GPD1 CLCC1 SEPTIN11 ATP6V1H RHOT1 RRAGA SGPL1 COQ5 PGRMC1 ANP32B RACK1 GARS1 SCAMP3 PPIB

Column: mmc7.xlsx-Sheet0-yourlist_M202101155C475328CEF75220C360D524E9D456CE0C9479D
Caption: that were not connected to any functional edge (Figure 3B and Data S4 and **S5**)  Data S5. EL proteins for panther & cytoscape analysis, related to Figure 3
Genes (484): PURB HRNR TMEM209 PSME2 PRKCSH AKAP12 PCCA RHOA NDRG4 DBN1 GGPS1 RABGGTB GTF2I GPLD1 ESD PTRHD1 VWF KPNA1 MRPS26 COPG1 PDE4A SPON1 BTF3 ATP6V1G2 CCAR2 MINDY1 MYG1 NAA10 NDE1 LSM5 ACTR1B KPNA6 CHMP5 HSPB1 CSDE1 NIPSNAP1 MIF EFEMP2 GLUL VAT1L U2AF2 GDI1 GSTM1 COPS8 TNNI3 SNU13 COQ3 KRT6B MRPS14 CNOT12 CTSC SF1 PGLYRP2 STUB1 TECRL KARS1 SCRN1 ADD1 GLRX5 PSMB6 DLGAP4 KRT6A ACP6 RPL14 HDDC3 SRRM2 CLNS1A STRN3 ALDH4A1 COL18A1 PFN2 SH3GLB1 APEX1 ACTR2 TXNDC12 HAX1 ANXA3 YWHAZ TPM3 SSB ACADM DMPK PLN TBCA CORO1B UBA3 OPLAH CLYBL SSBP1 ECHDC3 TOM1L2 EIF3I DNAJB2 OTUD6B PFAS A2M MRPL14 NAMPT EPB41 ZNF428 PACSIN3 ACIN1 HSPA8 RPS19 ATE1 RPS7 YWHAB TBC1D1 GC IRGQ PPP1R12A PITHD1 AAMDC CLEC3B PPA2 MAP1A CP TKFC ADD3 EIF2B5 PGAM2 FDX1 AHCY PRKAR1A NFS1 G6PD PSMD6 IMPA1 ARIH2 ACTR1A SRSF6 CUL4A RPL31 PSMA1 CD44 PHPT1 NDRG3 TUBA1B GALT RAB3GAP1 FAM120A FAHD2A GSS MCAT RBM38 NOP56 THAP4 AKAP8L MARS1 EPB41L3 SCRN2 RANBP3 SUB1 RRBP1 UBA6 PAFAH1B3 PSAT1 TRPV3 USP15 CTPS2 RWDD1 CSPG4 ZRANB2 OTUB1 GATC MRPL18 HINT1 USP5 MDH1 CKM CAVIN3 GRPEL1 PRPH RNF7 GPN1 TPM4 USP47 PKM THTPA LSM2 RBM8A MRPS2 FAU VAC14 TIMM8A B3GALNT2 HDGF EIF4H MRPL46 DDI2 TSC22D4 RPL13 APEH CDC37 CRYL1 PDXK TPM2 CKB HSPE1-MOB4 EPB41L2 HSPB8 MRPS5 NID2 EIF2B2 RTCB PCCB NUCLEOLIN PPP1R12B FHIT DCTN4 AARS1 GRHPR SPARC CMPK1 DNAJA3 APRT CIAPIN1 FMR1 TXNRD2 OTUD4 EIF3D YARS1 EEF1A2 FRYL NANS PPP2R5D ASRGL1 TUBG1 MAT2B PPP5C MRPL35 PDE3A SYNM HDHD2 MRPL45 STRN G3BP2 HDGFL2 HNRNPM BCLAF1 OPTN MRPL39 LXN CPQ C1QBP HSP90AB1 ACOT11 TPM1 DCAF8 UCHL1 ABI1 RPS5 SKIC8 PIP4K2B ACAA2 LTBP4 RPL29 CTSZ IAH1 IARS2 H1-2 AKT1 THOP1 NUCB1 HYI LAP3 PPP1R3A PBDC1 PNPO PDIA3 TKT ROCK1 NAGA KCTD12 CAMK2B MRPL41 BCKDHB ANKFY1 KLHL30 REEP5 SELENOO MRPS35 PFDN6 ADRM1 PKN2 OGT DDAH2 ACE PPP1CB SYNC ACAT2 PON1 RUVBL1 RPS27A PELO CAP2 ADPRHL1 BZW1 PROC RANBP10 GIGYF2 MMUT EEF1B2 RGS8 PSMA5 MRPL52 RAP1GDS1 TRMT61B PDCL3 GSR MRPL48 SCLY TBCD UBA2 CAVIN2 HSPA9 PCSK1N SH3BGRL3 HUWE1 DECR1 PSRC1 PPM1A VCP NFU1 AHSG NAP1L1 DIS3L2 SF3B2 CSAD DNPH1 RANBP1 OSBPL9 GAA EPS15 ITIH2 UBQLN1 NUCKS1 MRPL3 CD207 ACADL AP3D1 SRSF4 HSP90B1 PGM3 BTF3L4 AARS2 CD93 BLVRB PPM1E HAGH TXNRD1 PGP LRRC47 RPS28 CUTA NID1 ARFGAP1 PPP1R13L EPRS1 EIPR1 CABIN1 REXO2 ATP6V1D HSPB3 DENR NRP2 UBE2O THUMPD3 IMPDH2 DCTN6 ACSF2 CAT SFN DNAJC19 TRMT112 ZC3HC1 MPI CLIC2 YAP1 ECHDC2 METAP1D ADPRS TPPP MAP3K19 YBX3 MRPL10 GOT1 MRPS9 ERP44 HDAC1 ITIH3 F9 NUTF2 IDE SRP19 GLRX SNRPD2 VARS2 SGTA CMYA5 ADH5 YWHAG PIP4K2A ACTG1 CNPY4 FBLN2 EIF2S1 ALDH1L1 USP14 SRSF1 MAT2A CLIC1 PRMT5 PRDX4 CARNMT1 GADD45GIP1 LSM3 PRKAR2A AIMP1 G3BP1 CSN2 TUBB2B MAP7D1 KYAT3 GMFB DPP3 SARDH GFUS CBX5 PPP1R7 RPS23 ILF3 WARS1 TNNI1 ME1 F2 EIF3K EEF1D NIT2 MRPS30 GPCPD1 THRAP3 ADK MCCC2 TRIP10 PDIA4 RPS14 CALCOCO2 ARMC1 AKR1E2 DCTN5 RNF123 SHANK1 ERH OGA CLTA RCN3 MYL6 FBLN5 MRPL11 NUDT9 CIRBP IGFBP5 RBBP7 FBLN1 PRKAR2B NPEPPS FARSA XPNPEP1 NDUFAF7 SPAG9 CAVIN1 STMN1 REPS1 UBE2V1 NAP1L4 PAPSS1 NOAZFP DDA1 ANGEL2 KHSRP SDHAF2 EIF1 ZNRD2

Column: mmc7.xlsx-Sheet0-Gene_names
Caption: that were not connected to any functional edge (Figure 3B and Data S4 and **S5**)  Data S5. EL proteins for panther & cytoscape analysis, related to Figure 3
Genes (529): GSTM1 GCSH HDHD2 ARFGAP1 DDI2 TPPP THUMPD3 BOLA2 BLVRB MRPS30 A2M ACAA2 REPS1 PPP1CB AARS1 DNAJC19 ITIH3 NR5A1 FBLN2 MBD5 BTN3A2 HSPB8 ADD1 EIF2S1 CD93 NFS1 MIF SKIC8 EIF3I EPS15 ACE NIT2 ALDH1L1 CAVIN3 TECRL TSC22D4 GTF2I ACOT11 MINDY1 RBBP4 CLTA RTCB DCTN6 PIP4K2A HAGH USP14 CIRBP SCRN2 COQ3 ITIH2 KPNA1 CP PPP1R13L PELO IMPA1 OGA LXN THTPA BTF3 MDH1 ILF3 PTRHD1 HAX1 TUBB2B MRPS2 PPA2 OTUB1 PSMB6 ACTR1B BCLAF1 CLYBL OSBPL9 OPLAH EIPR1 AKAP8L FHIT ERP44 RBBP7 FAU RHOA PGP IDE MRPL3 PPM1A CORO1B SGTA PSRC1 PCCB ACP6 AOX1 TRMT61B HUWE1 RNF123 BZW1 GATC CAMK2B RPS27A DPP3 IARS2 DUSP29 APEH CABIN1 THRAP3 CARNMT1 PPP1R12B DIS3L2 DLGAP4 ADPRHL1 RBM8A USP5 RANBP3 CNPY4 RPS23 THAP4 HYI SH3GLB1 SRSF6 MRPS26 DBN1 GAA NDRG3 NID2 DCAF8 GMFB COL18A1 ZRANB2 PPP2R5D ACADM PAPSS1 ZC3HC1 CLIC1 FBLN5 TNNI1 SHANK1 ST13 TKT SF1 HDGF NANS KHSRP VARS2 PPM1M PON1 PSAT1 NDUFAF7 NPEPPS TPM3 RAP1GDS1 ACSF2 TRIP10 MYG1 UBE2O PDE4A RPS17 THOP1 VAT1L RBM38 STRN CAP2 SOAT2 PCCA APRT MRPL14 GRHPR ANXA3 PROC EIF2B5 TRMT112 SPAG9 AAMDC YBX3 SPON1 EEF1D SF3B2 SARDH RNF7 IAH1 G6PD MRPS5 ALK CHMP5 PRMT5 PRKAR2A DENR NID1 CKM KPNA6 HDDC3 FAM120A BOLA2B DNPH1 EIF2B2 PRKCSH TPM4 VAC14 RCN3 RANBP1 EIF4H EEF1A2 PGAM2 ABI1 KYAT3 RPL14 C1QBP KARS1 EPB41L3 TXNRD2 HSPH1 CALCOCO2 NRP2 LSM3 HNRNPM API5 BTN3A3 MRPS14 PHPT1 B3GALNT2 YWHAB SPARC HDGFL2 AKR1E2 RPL29 PPP1R7 MAP3K19 G3BP1 EIF3K PEX19 CKB NUCLEOLIN SSBP1 LSM5 DNAJB2 CSN2 LRRC47 NIPSNAP1 DECR1 VCP REEP5 MRPL10 HSPE1-MOB4 GSR MPI IGFBP5 AHCY EPB41 TUBA1B ZNF428 ADPRS EPRS1 PCSK1N KLHL30 LAP3 PSMA5 BCKDHB YARS1 MRPL41 PFDN6 PRDX4 NOP56 PITHD1 MRPL18 PGLYRP2 CLIC2 RPS14 PDCL3 KRT6B RABGGTB PRPH UBA6 GPN1 TUBG1 U2AF2 MARS1 TRPV3 MRPL35 IMPDH2 UBE2V1 NDRG4 H1-2 MAP1A PLN MRPL48 GRPEL1 PPM1E LSM2 CAVIN1 GFUS TMEM209 CMPK1 GC CD44 ACTG1 KCTD12 NAP1L1 SYNM GGCX ACIN1 TNNI3 VIM GPCPD1 LOC102724594 PSMD6 COPS8 HRNR NUCB1 BTF3L4 PDXK GLRX5 ALDH4A1 GATD3 SRSF1 PNPO MRPL39 MRPS9 PDE3A PURB NUTF2 DDR2 DCN YWHAG NUCKS1 PPP1R3A RANBP10 TBC1D1 LTBP4 ADH5 NUDT9 ACTR2 CAVIN2 VARS1 PPP5C ASRGL1 GALT NELL2 ACTR1A AIMP1 EFEMP2 ARFGAP3 CSPG4 TXNDC12 FARSA F2 ANGEL2 SNRPD2 CRYL1 MRPL46 DMPK TPM2 HSP90AB1 PRKAR1A OTUD6B SYNC PIP4K2B ATP6V1G2 CLEC3B FMR1 EPB41L2 NAP1L4 FDX1 NDE1 GLRX YWHAQ MAT2A SRSF4 RPS5 PBDC1 CLNS1A NAA10 GBA1 CTPS2 KRT6A MCAT VWF COPG1 MRPL45 STMN1 SFN ATP6V1D COPS2 SRP19 RPS6 HSP90B1 STYXL2 CUL4A SDHAF2 SCLY HDAC1 CSAD FRYL RPS28 ANKFY1 ROCK1 MYL6 EIF1AX TRIM28 DCTN4 ATP6V1E1 HSPB1 ACADL DNAJA3 MAP7D1 GADD45GIP1 METAP1D HSPB3 PDIA4 UBQLN1 MRPL11 CNOT12 PFAS U2AF1 IRGQ DDA1 FOS ATE1 TOM1L2 ARMC1 USP47 HINT1 GSS SNU13 MRPS28 PSME2 AP3D1 PKN2 LOC102724023 CTSC G3BP2 CAT CUTA REXO2 SH3BGRL3 DDAH2 ME1 RPS19 STUB1 PGM3 OPTN PDIA3 EIF1 CIAPIN1 TXNRD1 ADD3 TPM1 CBX5 GGPS1 NAGA NOAZFP AKAP12 GLUL PSMA1 PRPH2 PAFAH1B3 FBLN1 RPE RPS7 MRPS35 GLYAT GIGYF2 HSPA9 CPQ HSPA8 FAHD2A WARS1 SSB CMYA5 AKT1 RUVBL1 AHSG GDI1 EIF3D RPL31 ARIH2 UBA3 DCTN5 CTSZ SELENOO ECHDC2 PPP1R12A F9 MAT2B MRPL52 RPS27L EEF1B2 USP15 RRBP1 MCCC2 SCRN1 SRRM2 CSDE1 ESD PFN2 CDC37 RWDD1 NFU1 UCHL1 YAP1 STRN3 GOT1 OGT TIMM8A ADK AARS2 OTUD4 ZNRD2 ADRM1 PACSIN3 PRKAR2B APEX1 RAB3GAP1 GPLD1 YWHAZ AMH MMUT ECHDC3 ACAT2 SUB1 NAMPT CD207 TBCD RPL13 RPL28 TBCA PKM TKFC ERH XPNPEP1 UBA2 CCAR2 RGS8
